Gene lists read by software from the paper's tables and supplementary files (Rummagene). Names were converted to human gene symbols, whatever the organism studied; row order is not kept.

Genes (36): COMP, ITGBL1, SLC38A11, KRT14, RAB6B, PYCR1, CPZ, NDNF, PDLIM5, INHBA, AKNAD1, SCGB3A1, ID4, MAL, NECTIN3, VSTM2L, GDPD1, PCSK6, NUAK1, MAL2, ANGPT1, FABP5, FOXF2, DPT, SLC18A2, JAKMIP2, APOA4, HPN, DLX1, BMP5, CST2, SERP2, CHRDL1, ASPN, THBS4, GCNT1
Column: tcr-09-02-856.nxml--Gene_ID
Caption: and non-tumor controls were obtained. Top 20 significantly DEmRNAs and DEmiRNAs were displayed in **Tables 2 and 3**  Top 20 up-regulated and down-regulated DEmRNAs between PCa and non-tumor controlsTHBS4ITGBL1NP_775783.1DLX1COMPASPNC20orf102GDPD1CPZMAL2CST2FABP5PDLIM5RAB6BGCNT1PVRL3HPNPYCR1PCSK6INHBANUAK1BMP5DPTMALCHRDL1KRT14SRD5A2LY6G6DAPOA4ZNF204ANGPT1FXYD1C1orf62C13orf21SLC18A2JAKMIP2FOXF2SCGB3A1C4orf31ID4

Paper: PMC8799076
